Paper: PMC8277073
Source: Rummagene, which extracts columns of genes from supplementary tables. Genes are given as human symbols even where the study used another organism, and not in the table's order.

Column: pone.0253852.s016.xlsx-Table_S4-Unnamed_1
Caption: Slc uptake transporters in kidney and liver had altered expression in the dKO rats (**S9 Table**)  Significantly altered SLC transporter genes in dKO rats compared to WT rats.(XLSX)  Click here for additional data file
Genes (8): APC2, SLC15A1, SLC16A2, SLC22A5, SLC5A10, SLC5A3, SLC5A8, SLCO1C1
